Gene lists read by software from the paper's tables and supplementary files (Rummagene). Names were converted to human gene symbols, whatever the organism studied; row order is not kept.

Genes (5): EGFR, SRC, AKT1, BCL2, STAT3
Column: FSN3-13-e70279.nxml-TABLE_4-ID

Paper: PMC12121510
